Gene lists read by software from the paper's tables and supplementary files (Rummagene). Names were converted to human gene symbols, whatever the organism studied; row order is not kept.

Genes (15): CCDC136, CEP70, CHAF1A, CXXC1, DNAI3, DYNLT2, EIF2S2, FKBP6, G3BP1, GALNT12, HSPA5, IFT88, MCRS1, PAWR, PIH1D1
Column: 412_2017_631_MOESM8_ESM.xlsx-Table_S2-Unnamed_1
Caption: To identify potential partners, we performed two independent Y**2**  Y2H assays with human and mouse orthologues of 16 proteins identified in the primary Y2H screens Interactions between PRDM9 (either human or mouse) and the 16 proteins identified in the primary Y2H screens were tested by using human and mouse orthologues. Gal4 BD was fused to human/mouse PRDM9 of full length (FL) or fragments including the amino acid indicated (∆ZFs constructs include aa 2–522 of human PRDM9 and 2–512 of mouse PRDM9). Gal4 AD was fused to both human and mouse orthologues of 16 proteins identified in the primary Y2H screens (12 proteins from the 1st mouse screen and 4 proteins from the 1st human screen). The seven proteins showing interactions for both mouse and human orthologs are highlighted in red. -: no growth on -LWH, +: few colonies on -LWH, ++: normal growth on -LWH, +++: growth on both -LWH- and -LWHAd. n.t.: not tested. PC: positive control. NC: negative control. Amino-triazol was added to -LWH at 5 mM when constructs with self-activation activity were detected (marked with *). In context where interactions were detected with all four Gal4 BD-PRDM9 constructs a control with empty vector was included. n.t.: not tested. (XLSX 17 kb)

Genes (7): CEP70, CHAF1A, FKBP6, FLT3LG, IFT88, MCRS1, PIH1D1
Column: 412_2017_Article_631.nxml--Unnamed_0
Caption: Domain (SSXRD) that acts as a transcription repressor in SSX proteins (Lim et al. **1**)  Mapping of interacting domains of PRDM9 by yeast two-hybrid assayFLY357FaGal4 ADMCRS1PIH1D1CHAF1ACEP70FKBP6IFT88Empty vector

Paper: PMC5688218
